Gene lists read by software from the paper's tables and supplementary files (Rummagene). Names were converted to human gene symbols, whatever the organism studied; row order is not kept.

Genes (230): NRP2, ARSG, COL4A4, GABRA2, CLCN3, NRCAM, SNAP23, EXOC4, DLX2, ATG7, GNB5, DNMT3B, GLMN, LPAR6, RPH3A, HTR2C, BHLHE22, NEUROG2, PPP2R1A, XRCC6, KCNQ3, LPAR1, DNM1, KCNJ6, SERPINF2, H2BC14, MTSS2, DPYD, TPCN2, P2RX3, BCL11A, GNB3, CHRNA5, TSC1, PGBD3, SALL2, HOXD1, GLB1, OTX1, PPARG, IRS2, DTNBP1, PHACTR4, SEC24B, DPYSL4, LGI4, UBE4B, NUDT4, S100A7, PAX3, DDN, PLP1, GHR, MDK, CEBPA, SUCLA2, FGF10, CYP4A11, SNAP25, PCLO, TFAP2A, NOX4, KCTD11, OBSL1, XCR1, CNTN2, MAOB, UNC5A, UPP1, C1QL3, TACR2, SUFU, DLGAP2, GALP, FOXA2, POU4F1, ATXN1, INPP5B, SLC23A2, P2RX2, TP73, HSP90AB1, GABRR1, DYRK1A, FOXG1, RGS1, MYO5A, HRAS, MAPK6, FOXA1, MAP3K7, RIC8A, MKKS, TASOR2, NLGN1, GNG7, COL17A1, CACNA1A, LRRC4B, SLC18A3, KCNQ4, NCAN, NTN1, LAMA2, CASP6, GDI2, SSTR2, PTPRN2, FLT1, HECTD1, FKBP8, FEN1, DSCAM, AMBRA1, MAPK8IP2, CHRNB2, DISC1, IFT80, DAGLB, GRIN1, SLC8A2, NTRK1, SYT4, CSPG5, PSEN2, HSPA8, CSF2, KISS1R, GNAS, CHRNA7, OPHN1, TBC1D8B, MARCKSL1, ITGA5, TRABD2A, CACNA1H, GRIK3, BEST1, GLP1R, RAB31, HTT, EPHA1, CACNA2D2, IL6, TRPC5, CEP120, RPS6KA5, CDK4, LHX3, CRHR2, NUMB, MADD, SFTPB, PEX5, CACFD1, GNG2, GTF2IRD1, CD38, DPCD, FGF19, NFIB, PHPT1, FKRP, NLRP10, STUM, PACSIN1, CLIC6, COPB2, PAX7, ASPNAT, KCNJ13, MYO7A, MYO6, EVC2, ARHGAP32, FKBP6, FGF9, GABRA1, HEYL, SIRPA, PAX5, LMX1A, STAT3, VAMP3, HLA-DRB5, HRH3, NACC1, COQ7, PPP3R2, OTX2, ASPM, GRN, KCNH6, MTMR2, TNFSF15, ARHGEF9, CFTR, GMFB, SYT2, SYT5, KCNH2, NRG1, ANO2, DGCR8, MAPK1, RAB3A, ATP6V0D1, FOXI1, TRIO, NLGN3, SMAD7, MET, TACR1, SOS1, PCSK1, CIT, DHRS4, CLIP2, HLA-B, HES1, SPTB, RPGRIP1L, PTHLH, KCNE2, CDC26, ARHGEF6, AKAP5, THY1, SCARB2, MGAT4A
Column: NIHMS1537448-supplement-SI_dataset_2.xlsx-SI_Dataset_S2_MAGMA-neural-gene-Unnamed_53
Caption: of 698 manually curated gene sets with a neural theme (subdivided into eight categories) (**Supplementary Dataset 2**)

Genes (228): OTC, GJC3, CYTH3, EXOC1, KCNJ14, ANKS1B, CFL2, TSC2, HMX2, EEA1, FSHR, TH, ARC, SSTR3, SLC17A5, THY1, BEST2, PPT1, HAPLN2, CHRNA9, PPM1D, GNB4, STX8, IL6R, RXRA, GDI2, TACR3, ASPM, LZTS3, TAAR1, GABRA4, SHANK3, TRIB2, CELSR3, GNG10, OPRD1, IL18, GRIK4, HSPG2, GPR6, TOR1A, TCF7, HLA-C, SLC26A2, CDK5, PRKCH, GABRD, TRDN, MAPK10, CECR2, GABRA2, P2RX4, GRIN2A, SEC23B, SCT, MON2, HCN4, GHRH, CTNNA2, FOXA2, TRPC6, COL18A1, KCNS1, UCN2, NFIX, ARL6, LIN7A, TNC, EPHA2, HOMER2, TCTN1, SNORC, IFT172, URB2, NRP1, SHB, COBL, HES5, CACNA1D, TAC3, GABRR2, PRKACA, CACNA1S, PTGDR2, HTR1A, UCP2, ABCC9, POU3F4, NCK1, KCNJ1, SLC8A1, PAX6, NOS1, PTEN, CITED2, PIK3CA, SEC13, PCSK6, LRP2, MNX1, GNA15, RAB3A, ARG1, FGF3, NR1D1, ADGRA2, CC2D1A, NSMCE2, LINGO1, CACNA1G, WNT7A, SLC26A4, SFR1, SLC12A6, BLOC1S4, KCNAB3, H2BC15, DYNC1H1, CHRNA6, TACC2, TRPV1, SMAD1, STIM2, NGEF, MAL, FGFR1, STAMBP, CYP4F2, MEF2C, THRA, SRGAP2, LRRTM1, NPAS4, KCNA1, MGAT4B, SPP1, DICER1, NRDC, VAV3, TCF4, NOX3, KIF2A, NEUROG3, PRKAR2B, KCNH7, GLRX3, DDN, STX1A, CCR10, MAPT, PRNP, TYRP1, ERC2, MESP1, YWHAE, SNAP29, RPH3A, CHRNB1, SLC6A3, PTPN6, TFRC, TYRO3, GABRA1, HOXD3, SOX1, DACT1, NAPA, ARX, IQSEC1, RANGRF, CBLN2, GNGT1, KCNE3, HMGA2, NR2E1, LYST, GNAI1, COL4A5, UGT8, DPH1, DLL3, TTYH1, PRDX1, NLGN1, LAMP2, TACR1, SPTA1, CACNA1I, RDH10, MYO7A, DPYSL5, CASP9, TBCE, MTF1, CCL2, PROC, CDC42BPB, PPP2R1B, FMR1, ZIC2, FERD3L, HOXB8, TENM3, NTRK2, PACSIN1, LAMA2, CSK, DOCK1, SMN1, GNG12, BRD1, QKI, TSN, H1-2, HSPA8, CHRNB3, LPAR3, GSC, VAMP8, CKMT1B, POMC, RIN1, FOXN4, CPLX1, CLCN7, FEV, CHRM1, HIF1A
Column: NIHMS1537448-supplement-SI_dataset_2.xlsx-SI_Dataset_S2_MAGMA-neural-gene-Unnamed_54
Caption: of 698 manually curated gene sets with a neural theme (subdivided into eight categories) (**Supplementary Dataset 2**)

Genes (233): GABRA3, PBRM1, ID2, CLN3, MAL, FSTL3, H2BC17, SNCA, CISD2, FRRS1L, CTNND2, HMOX1, SLC25A5, SKOR2, SLC17A6, HOXA5, OGDH, CTF1, NPS, TRPM2, FGFR3, KCNJ15, SLC24A2, FREM3, MAP3K12, TFAM, CCNB1, MAPK8IP2, RAB6A, GRIN2B, OTX1, HTR1B, EPHA3, WNT7B, MGAT4C, SV2C, PRKCI, PEX7, ADGRG1, NBEA, TIAM1, TTYH3, UBR5, SEMA3C, PTPN9, BEST3, ALDH1A2, SH3GL2, ISL2, XBP1, SLC17A7, HOXA2, SYN2, COG7, SLC17A8, RAB3GAP1, BSN, CLRN3, PRKCG, NRCAM, UBE3A, STX1B, CDKN1B, CACNA1F, DISC1, AKT3, ABCC9, SRR, GABRB3, ATOH7, CHRNA7, DOCK2, ILK, KCNH8, NR2C2, FOXD4L1, ANXA9, HESX1, EBF1, TRAF3IP2, CFTR, CHUK, DAB2IP, SELL, TRPV2, NDP, CHRM2, PLEC, FOS, HOXD9, CXCR3, ARC, PHGDH, GAL3ST1, KIF2A, SNTA1, HMBS, EGFR, GJB6, DAGLB, SPTAN1, POU4F1, SEC23A, SLC30A3, SRGAP3, PPBP, LRRC7, VPS13A, GPR6, CHRNA9, SLX4, ZNF24, DLC1, CD74, CCL3, CHRNB4, GABRA5, SERPINE2, SYNJ1, ZIC2, SRGAP2, CAMK1D, AKR1C3, COL6A1, GLRA1, FGFR2, ADGRL1, HOXD4, NMUR2, BMPER, DOCK3, NCK2, P2RX5, CHRNB2, CSPG5, NR4A2, SEC24C, SPECC1, ANO1, MARCKS, ITPKA, PLCB1, TNR, PNPLA6, EXOC2, GPR37, MBP, NDEL1, CADPS2, PRKACB, SRGAP2C, TAL2, SLC12A2, TCF15, GNAT2, PACS1, NSMF, TGOLN2, WFS1, TNRC18, MAPK11, DPP7, PACSIN1, KCNJ16, DUSP6, EFHC1, UGT8, NR2E1, SLC8A3, CXCL8, RAB27A, OXT, PLIN1, PAFAH1B1, PHEX, LRP6, BLOC1S4, MAGI2, AKAP9, HOMER1, RFX8, GNB5, SSUH2, VEGFA, GRIK5, MYH10, CACNG1, TCF7L2, ICA1, PROX1, PSAP, CTNS, LDLR, RGMA, GHRHR, CLDN11, PIGA, KCNB2, TSC22D3, TACR1, TMOD1, DENND1A, GNG11, KCNS2, KLK8, GRID2, CPT1C, MTSS1, WNT7A, IFT172, HLA-DPA1, NLGN3, GABRG2, KCNJ2, STX7, CDON, PRKCA, SETD2, SCRIB, DSCAM, NPR3, VPS45, DHRS11, GNB4, RIMS1, CFAP43, FGF8, L1CAM, FEZ1, SPOCK1, MMP9, SKI, PTGS2
Column: NIHMS1537448-supplement-SI_dataset_2.xlsx-SI_Dataset_S2_MAGMA-neural-gene-Unnamed_55
Caption: of 698 manually curated gene sets with a neural theme (subdivided into eight categories) (**Supplementary Dataset 2**)

Genes (225): AGRN, PRKN, ZFYVE16, CNTN1, ARHGEF10, MIF, SCGN, KCNK6, VDAC3, LAMA4, MKKS, LILRB3, COL6A2, CRIPTO, NAIP, MITF, EXOC3, PRKACG, IL16, LIG4, PERP, TERT, WNT4, KCNJ3, GNG12, CLCN5, PJA2, HOXA11, KCNJ1, PKDREJ, FYN, FZD9, CCL4, CDKN2C, PTK2, KCNS3, RAI1, LRP1, DRD1, PCMT1, EEF1A2, GIMAP5, RBFOX2, GPX1, SOX1, LAT, CHRM3, BEST4, XRCC5, OTX2, CNGA2, RIMS1, ASPM, SS18, DOC2A, PTF1A, ATP1A1, TFAP2A, GSTO1, DMBX1, HTR1D, E2F4, CCNB2, SRF, IGF2R, GABRQ, PRDM8, SLC5A7, ISL1, TP53, ID4, AP3B2, SLC17A6, HLA-DPB1, TBX19, ZNF425, SIPA1L1, AP3D1, NEUROG1, GTF2H5, GABRA4, CALCRL, SH3PXD2B, NF1, CYBB, SGK2, CYP7A1, PLXNC1, GAD2, BRD4, KIF17, EGR2, SCFD1, TENM4, GRIN2C, DRD2, KCNJ16, FEZF2, STX1A, CLOCK, TTYH1, TRPC1, GNGT1, SYT2, DLG1, COL27A1, NR1I2, POMC, CNTNAP1, GRIN1, RAB27B, CHRND, NUAK1, GAS1, MYO5A, STX2, CABP4, USP18, GLI3, MANBA, EPCAM, CALM3, EPHA4, CHRNE, ARSG, SRGAP2, GABRD, PLCB4, FOXD3, TRPV1, NEUROD6, HOXD10, UNC13A, XRCC2, GNPAT, GLRA2, FGFR1, SLC7A10, TNR, SUFU, AMER1, PTPN9, SLC18A3, P2RX3, DNAI1, LINGO1, TTYH2, SCN3B, KCNK1, ZNF24, XBP1, L1CAM, RASGRF1, ATP2C1, BLOC1S5, CHRNB3, NPY1R, SLC16A9, UTS2R, HOXB1, CACNB3, MAPK12, TACR3, DENND1A, HRAS, FOXD4L3, ST6GAL1, OTX1, SEMA3B, CERS1, GNG10, TH, GUCY2D, PITX2, CDK5R1, ABI2, KALRN, KCNMB2, ALDH5A1, DMAC1, NKX6-2, NEUROD1, DEAF1, CYP1A2, SLC18A1, HSPG2, PAX3, SFPQ, BLOC1S3, PEX5L, NDNF, PAK5, PTS, CHRNA9, SPTB, PRKCB, P2RX7, POU3F4, MYCBP2, TPD52, FGFR2, WNT1, AK7, PARK7, H3C10, CXCR4, GABRB2, FOXG1, POGLUT1, PRKCI, MGAT5, KCNN2, GNB1, PTPRS, PLXNB2, PRLHR, GALR3, PROX1, SLC26A2, AGPAT2, NMU, NFATC2, GNG2, TRH, SRGN
Column: NIHMS1537448-supplement-SI_dataset_2.xlsx-SI_Dataset_S2_MAGMA-neural-gene-Unnamed_56
Caption: of 698 manually curated gene sets with a neural theme (subdivided into eight categories) (**Supplementary Dataset 2**)

Genes (222): MAPK13, XRCC4, CAMK2B, CDKL5, GALR2, VGF, MDM2, EMX2, CHRNG, ADGRL3, C2CD5, PAX5, NF1, NHS, HSPG2, SLC18A2, CLCN7, PROS1, KCNK2, MMP14, TRH, INSM1, SPTBN1, ADGRG1, GABRA5, CYP19A1, SORT1, NAB1, CHRNB2, LMX1B, GNG13, GATAD2A, TPD52L1, MACF1, ACO2, GPRASP1, SEC24A, NFKB1, LAMA2, CACNA1G, GNG3, HEXB, SLC17A7, ARHGEF15, GSTO2, SUMF1, STX1B, SYN3, PIP5K1C, DICER1, KCNMB2, HECTD1, SLC26A7, RAB11B, UCN, LGMN, TBXT, PKD2, TUBB3, PLXNA4, PAFAH1B1, CXCL10, GAD2, OGDHL, KCNH4, PROKR1, PURA, EPHA5, CNGA3, CCNT1, PRKCA, TTYH2, RAI1, SYT2, WNT7A, CACNB4, GLRB, CALN1, PINK1, GRHL3, GRHL2, P2RX7, PRKAR2B, EXOC4, ALDH5A1, DNAJA3, TULP3, H3C11, OTX2, ZP3, NMUR2, ADCY10, STK36, OLIG1, FRY, SIPA1L1, STX3, FKBP1A, DGKB, AAK1, CXCR4, CUL3, GNPAT, SLC32A1, TRNP1, TRPC3, DTNBP1, SYT11, PSEN1, PLEC, KCNE2, CHRNB4, SLC30A7, MAP1B, PAX6, KCNJ4, RRAS2, PNOC, CHRNE, TGIF1, DIXDC1, POR, TG, NPTN, HLA-DQA1, MCHR1, GTF2IRD1, HOXC10, GABRB3, PLCB1, FIG4, CYP26C1, S100B, ANK3, GDNF, SPTA1, IGHMBP2, BSND, HOXA13, CLTCL1, STIM2, PYCR3, FOXF2, POU1F1, GRIN2D, OLIG2, BBS9, PPP1R9B, WNT3, DRD2, GRIP1, UNC13A, FZD3, CASTOR2, DUSP6, KCNK1, NFATC3, KCNJ10, FIS1, POU4F1, GRIN2A, E2F5, LAMC1, SS18L1, LDLR, GNB3, COL6A3, NDEL1, HTR1E, CACNG3, NCKAP1, CCL5, SOX8, GM2A, BARHL2, DRD3, THY1, CYP11A1, PRKCG, CCR10, GBX2, GNG11, S1PR2, ZRANB1, GRIA2, NOG, UCHL1, NPY2R, CACNA1C, TPST1, HDLBP, GNGT2, ITGA1, NGFR, GNG8, MKI67, GLRA3, FSCN1, HSP90AB1, PLEKHH1, MARCKS, CACNA1S, ARX, BLOC1S5, PYGO2, CENPA, CHRM5, MLEC, CALM3, POU4F3, NEUROG2, C1QL3, PTPRD, ARC, PDLIM5, SHANK2, DNM3, EGFR, GOPC, UTP14C, B9D1, REG1B
Column: NIHMS1537448-supplement-SI_dataset_2.xlsx-SI_Dataset_S2_MAGMA-neural-gene-Unnamed_57
Caption: of 698 manually curated gene sets with a neural theme (subdivided into eight categories) (**Supplementary Dataset 2**)

Genes (219): DNAJC30, S1PR1, SNCA, IGF2BP1, CALCA, SPTBN2, MAP2, MPLKIP, IDUA, COL6A5, PSAP, XCR1, RNF135, PAX3, TRAF6, RAB8A, GJD2, IL6, GNG2, E2F4, ATG7, MOGS, CHRNA7, KDM5C, PPARA, CNTNAP2, REST, CHRNG, MAPK14, PRKCB, LIAS, UNC5A, SLC32A1, SEC13, ARHGAP35, SLC18A3, DRD4, NME7, GALC, FZD3, HLA-DQA2, RACK1, SYNDIG1, FBXO2, CHRND, CCR2, GALR3, CADPS2, KCNE5, RPL7, EXOC5, TCF7L1, ARX, LYPD1, ZNF385A, WNK3, TANC1, UCHL1, PCDH11Y, NFATC4, RPS6KA5, UBE3A, NDST1, NIPBL, MAP3K7, RAB7A, RLN1, IRX3, CHRNB3, FOXN4, DMXL2, GNG12, LRRK2, PYY, STXBP1, MYH10, TRPM4, PTCH1, CCL7, ECE1, PHOSPHO1, XRCC5, CAMK2A, CHRNA6, KCNMA1, PRKG1, SLC26A8, COL4A1, NFIB, HES5, CASTOR2, CACNA2D2, WNT1, MME, TMEM26, SMAD5, CKMT1B, NGFR, GRIA3, FOXC1, KCNJ5, FOXG1, PLP1, CNTN2, AKR1C8, TBR1, P2RX2, GNPAT, USP46, HCRT, PEX2, AMBRA1, KAT2A, IRS4, TKT, PFN2, INS, ENPP2, NLGN3, GRID1, RAPGEF3, KCNK2, RAB26, GABRD, KLF7, GRIN3A, PTPN22, NAB2, H3C12, CACNG2, GPR19, LRP6, EN1, DNM3, CFL1, RAC1, SLITRK5, CLCN1, OLIG2, EPHA8, PGD, RELN, RIMS1, COPB2, GABRA6, CUL5, GDI1, ITPRIP, TTYH3, NUP155, LEF1, RGS14, TBX15, NCOR1, STX7, CLPS, ARID1B, FBXW8, TXNDC5, KCNE3, AP3B1, LHX2, JAK2, NPAS4, PSEN1, DACH1, RELA, SEMA4C, DUSP1, VLDLR, WNT5A, SEZ6, ATRN, VAX1, ATXN1L, HOXD11, PLCE1, ANO2, KCNJ11, LIG4, GRIA1, PAX6, GNG13, ADGRL3, DEPDC7, WWC1, SH3PXD2B, PLCB1, STK4, DLGAP3, IGF1, ITGB8, APC2, SYN3, CAPN9, DLG4, PPP1R9B, HTR1F, SEC24D, UTRN, OR51A2, FOXD4L4, SAA1, OXT, CECR2, TRIB2, SCRIB, GFI1, TMED10, TRPC4, MT1X, GRIN2B, SHANK2, DAPK1, NEDD4L, CALY, NOS1, MDM4, LEPR
Column: NIHMS1537448-supplement-SI_dataset_2.xlsx-SI_Dataset_S2_MAGMA-neural-gene-Unnamed_58
Caption: of 698 manually curated gene sets with a neural theme (subdivided into eight categories) (**Supplementary Dataset 2**)

Genes (214): ZIC3, NMUR1, KCNJ12, SLC17A7, HCN4, GABBR2, CAMKK2, CADPS, COL6A6, EN2, GLB1, OVOL2, KCNMB1, TSC1, ZNF423, HLA-DQB1, IGF1R, SMAD1, KCNJ6, IL18, CNR1, GRIA2, PRKCG, COLQ, EPHB1, ATRN, DOC2A, SNAP29, GNG13, PMP22, FZD4, DOC2B, EDNRB, LZTS1, CAMK4, MSI1, HTT, INPP4A, POMC, FOXC2, GLUL, SNAPIN, A2M, PACSIN1, RB1, CHRNB4, CHL1, NME1, CHD7, SLC30A3, PURA, LEP, MPI, NDUFS4, ADGRA2, BEST3, NAPA, RASA1, CYSLTR1, ZBTB18, KDR, HCN2, VDAC1, CRMP1, VAMP2, PICALM, JUN, CNTNAP1, GDPD3, NGEF, OPLAH, ROBO1, CLCN3, UBA52, ATP1A4, FBXO2, AP3B1, PPP1R9A, CD207, WNT7A, FOXC1, STRN4, UCN, ATXN1L, SNAP91, EPM2A, PFDN5, PLK5, NDRG1, GCNT4, ATAD1, FOXD4L6, TTYH1, LIN28A, NF1, GRID2, TRPM5, TRIM9, NRCAM, PGAM1, MDFI, SEC23IP, OXR1, EGLN3, CHRNE, LHX6, NTAN1, SPARC, HTR2A, NR2E1, PTEN, MINK1, BLOC1S6, TRPC5, NRXN3, MAPK8IP2, EXOC6, ATP2B2, TPH2, SYT1, SLC17A8, UCN3, CDH23, RAD23B, YES1, IDUA, TRPV1, BRD2, SYNGAP1, CFAP58, SPTBN4, MCHR1, GRIN3B, CACNA1I, MYCBP2, PRKG2, PPT1, KIF2A, CES1, NLGN2, GNG3, GLMN, KDM2B, LHX8, KCNK3, SIRT1, E2F5, EIF2AK4, CABCOCO1, FIG4, CAMK1, EDNRA, SLITRK1, CACFD1, NIPAL3, NEK1, CCL19, MT3, SH3KBP1, GSX2, DBH, ZEB1, MIXL1, EFNA5, NR2F1, EDA, SGMS1, GNG2, GIT1, SREBF1, COL1A1, CLCN2, PCNT, GABRG2, SYK, SOCS7, MAPK3, GRIN2C, PTPN9, CRACR2A, H4C9, SETD2, DLGAP3, PIAS3, LLGL1, RIMS4, NPFF, DTNBP1, ARHGEF9, HOXD13, P2RX6, LIMK1, NOTCH1, OLIG2, PAK4, CNTNAP2, SRF, SULF2, GUSB, SALL1, CHRNG, DCX, GABRB1, MSR1, GPR6, ENAH, MED1, DRD1, SHANK1, GFRA1, CGA, SLC2A4, KCNAB1, NOS3
Column: NIHMS1537448-supplement-SI_dataset_2.xlsx-SI_Dataset_S2_MAGMA-neural-gene-Unnamed_59
Caption: of 698 manually curated gene sets with a neural theme (subdivided into eight categories) (**Supplementary Dataset 2**)

Genes (216): CLCN3, ULK1, MAPK7, NRAS, MAN2B1, SCG5, RPL24, CELSR3, PPP1R9A, DAB2IP, KIF2A, SORCS3, CCDC167, ZDHHC15, MYO1E, HTR2B, STX12, CHN1, TRPC6, GPRASP1, DLG3, CAMK1D, GDI1, UBB, GATA3, GBF1, PFDN1, SYNPO, ARID5B, CADM1, ZNF423, ARX, PRKCG, CASP12, L1CAM, DUSP14, TCOF1, TSC2, SPTBN5, KCNG2, GUCA1A, HLA-DQB2, PRKAB1, RLN3, MAFG, RGS14, ARPP19, RNLS, CHRND, DOC2A, DRD2, TPH1, NRP2, XPOT, CADPS2, TCIRG1, MDM4, SUFU, PTK2, BAG6, SMAD9, CAPG, KRAS, NTF3, LMNB1, VANGL2, CACNA1H, ORAI1, PER2, CACNA2D4, EDN1, NOVA1, NRXN1, PARK7, NCOR2, FOXD4L5, KCNH4, EPHB2, HHEX, EP300, HESX1, NPY, IGF1, IL1RAPL1, H4C11, STRN4, AFG3L2, MSX1, NAA40, AP4M1, DUOXA1, TOP2B, GABRB2, SCN1A, GALR2, GLI2, CISD2, EXOC7, ATXN1, SPART, ESR1, LBP, PDIA3, SEMA3F, GNG4, EFNA5, NPFFR2, IRF6, ATP6V0A4, HTR3B, SREBF2, SLC32A1, CHRNG, CCL21, PCDHA13, GPR26, DCC, ADAM17, KCNAB2, INSM1, ANKRD17, TTYH3, GLRB, TMOD2, UCK2, CYSLTR2, UBE3C, ARFGEF2, GRM1, CXCR3, GNAO1, NEO1, GAD1, FOXP3, COL9A1, PINK1, KCNN1, GNB4, DLG4, FOXE1, PPARG, CSF1, RAB3GAP1, STAR, FOXC2, CLN3, MPDZ, EEF1A2, IFT122, RAF1, CAMK2A, ERBB3, SST, PHACTR4, GNG12, FEV, PEX2, NAGLU, KCNJ14, COL2A1, NHERF1, NR2F2, GSX1, COBL, VAX1, AKR1C4, OTOF, NOS3, RELN, CLIP2, GABRR3, ECE1, SHANK1, SEC16A, CACNG8, PRKX, TFAP2A, GRIK2, CDON, NR4A3, KCNMA1, SYNRG, GRIN2D, WWC1, MCTP2, ROCK1, YWHAH, SLC6A9, PKD1, CFTR, COLQ, VLDLR, TF, DISC1, STX7, GNG2, DISP1, GRIA3, ROBO2, CNR2, PACSIN1, NBEA, RAB9B, SEZ6L, GLRA1, SHANK3, FLOT1, ILK, CAPRIN2, DHCR7, NFKBIZ, CNTNAP1, KCNJ8, IREB2, SLC18A1, CCR7
Column: NIHMS1537448-supplement-SI_dataset_2.xlsx-SI_Dataset_S2_MAGMA-neural-gene-Unnamed_60
Caption: of 698 manually curated gene sets with a neural theme (subdivided into eight categories) (**Supplementary Dataset 2**)

Genes (211): CACNG4, MYO6, CSK, MACO1, BLOC1S6, TWIST1, NRXN2, ATXN7, MAPT, COPA, TTYH2, AGTPBP1, CHD2, ACE, UBE3A, GABRB3, SEC24C, DLG2, ASAH2, PROKR1, PGM3, CLDN11, EXOC8, MAN2B1, NTF4, CNGA2, TRPM2, GRIA1, CLCN4, NSD1, EIF2B4, TLR8, CNOT1, FXYD4, UBR1, FOXO1, GFAP, KISS1R, HTR3A, FN1, FOXP2, NRN1, HYDIN, PTF1A, GRIA4, VAMP8, TRIM67, LIG4, MAPK8IP3, CADPS, UNC13A, GCDH, SOX2, GALR3, ISL1, PALMD, UTS2R, DRD1, DLG4, PRPH, ADGRG1, CHN2, CHST8, CACNB2, ABCA2, CHRM1, MBL2, BCL11A, CHP1, KCNJ9, PSEN1, PREB, PINK1, LMX1B, IREB2, IFT88, NLGN4Y, EFNB1, GNAL, GNPAT, MGLL, H4C12, KCNN4, LAMC1, CHRNE, SRC, MAPK8, PSG2, SORCS1, KCNQ1, TPH2, SERPINE2, SHH, FBLN1, SEZ6, XCL1, SNRPN, TNFRSF21, MYH10, PEX11B, OCRL, CDC73, GOLGA6L1, SLC18A2, RASA3, PPARD, LAMA5, JMJD1C, KCNJ15, KCTD11, IHH, RAF1, ZIC2, UNC79, MPDZ, RELN, PIP5K1C, SGSH, RYR1, SALL4, GAS1, SEC31A, CTSA, EDNRA, KDM1A, TGFB1, NDEL1, NKX2-1, THRA, TAP1, TSNARE1, EGR2, ACKR1, CLPS, HMX2, SCRIB, RORA, GATAD2A, PARK7, SCT, SYNPO, LACRT, CCDC85C, RAB11A, EIF4H, KCNH3, ESR2, PRKCI, GNG8, WNT10A, CDON, DOC2B, NEUROG1, STXBP1, KCNK5, STK24, IQSEC1, NRP1, EPHB3, HMGA2, TRIM9, GPS1, AP3B1, COL9A2, ANXA6, EDA, SCN8A, NTRK2, CANX, HLA-DRA, KCNJ6, HTR5A, SIM1, DRD3, STX1A, PIP4K2B, MAP3K4, KLC1, CAMK1G, COMT, MBD2, UNC5B, GNG5, ERBB3, GLI3, PEX5, GUCY2D, NMUR2, NFASC, GRID2, NRP2, COL7A1, GRIN1, RAB14, KCNV1, UBC, TRPV1, BEST4, SHANK1, MADD, P2RX2, SLC17A5, DACT1, LYN, CYCS, HTR2C, CACNA1G, RPL38, GNG3, GRM2, GNB4
Column: NIHMS1537448-supplement-SI_dataset_2.xlsx-SI_Dataset_S2_MAGMA-neural-gene-Unnamed_61
Caption: of 698 manually curated gene sets with a neural theme (subdivided into eight categories) (**Supplementary Dataset 2**)

Genes (210): GLRB, LGMN, ASB13, CABP4, DLD, COL10A1, HTT, FOXP2, CASP2, GRID1, GIGYF2, SLC7A7, KRT27, ECEL1, CAMK4, SRGAP2, HLA-DRB1, BLOC1S2, GPD1L, PCLO, GUCA1A, EPB41L3, CES4A, SYP, CALN1, SYT1, FXYD6, NR2E1, AP1G2, KCNE1, GNG4, RAVER1, MAPK8IP3, LIN7A, SHANK3, PTCH1, DRD4, CDH2, KCNJ16, ITPR1, RPL27A, LRP8, GRIA4, SBF1, PSAP, HES5, TENM2, SEMA3E, CHRM1, P2RX1, LEPR, RASL10A, CNR1, TRPA1, SOCS7, ELAVL4, ATRN, ATP6V1D, CLCN5, GALR2, CHRM3, GNAO1, HADHA, GABRG2, CXCL12, PKD2L1, RAP1A, COL9A3, DHCR7, SLC18A3, OCRL, HES1, ULK1, GRM3, GLS2, PTPRN2, LAMA4, CHRNG, PLXNB2, MAPK9, OTP, IL6, GOLGA6L7, HIF1AN, RDH10, KCNE4, NTRK1, PRNP, CCDC160, CACNA2D3, LMNA, VANGL2, SLC5A2, TRAPPC4, CCR2, ZDHHC15, ERF, CCNG2, RARG, GDF7, DRD5, GNG7, UNC79, VCL, PMM1, FOLR1, PALMD, MCHR1, OPHN1, IL2, EIF2B2, MAOA, FAM3D, SNPH, NLGN1, MEN1, RAC1, PPP1R14C, KCNMB3, SELE, EDNRB, KCNQ2, SCAP, CELF2, LPIN1, TGFB2, TOP2B, MIB1, ITGA1, MARCKS, STXBP5, NDE1, OGDH, SYNGAP1, SOX3, GLRA1, EIF2B4, SNAP23, NEK1, ST8SIA2, FGF8, YIPF6, DOC2A, CCL2, HNRNPH3, EFNB2, BACE1, SCN1A, GAMT, L1CAM, DDX20, KDM6A, PKIA, GPR83, HTR3A, STX1B, SLC26A7, TRPV1, PLXNA2, WIPI1, RPGRIP1L, WLS, GRIN2A, SMAD3, TAPBP, ESPN, SEMA4C, FTH1, SALL2, NLGN3, NCS1, KCNQ1, SEMA7A, FLNA, CPLX1, MID1, AP3B1, CORT, MECP2, CCR5, UNC13B, ESRRG, ZNF292, BSN, H4C13, HYDIN, DLG3, GJA1, CSNK2A1, VAMP1, NTN1, KCNJ10, CHRNA9, SKIL, PIP5K1C, RPS27A, STX6, TRAPPC5, NPY4R, TFAP2A, MAS1, PYHIN1, GFI1, PPP1R9A, EDN1, NTRK2, TRPM4, ELN, EPHB6, NRP1
Column: NIHMS1537448-supplement-SI_dataset_2.xlsx-SI_Dataset_S2_MAGMA-neural-gene-Unnamed_62
Caption: of 698 manually curated gene sets with a neural theme (subdivided into eight categories) (**Supplementary Dataset 2**)

Genes (198): MECOM, UNC5C, JAK2, KCNMB4, LRRC7, GABRG3, PAFAH1B1, MTMR6, BLOC1S3, ST8SIA4, EPB41L5, PSEN1, RAB26, TAAR1, A4GALT, KCNJ6, XPNPEP1, FOLR1, GRIN2B, SCN8A, HTRA2, FMNL2, VWC2, UNC80, MAPK8IP2, F2R, CD2AP, OXTR, DUSP1, FTL, GNG8, FGFR1, SFRP1, DLG4, CARM1, NEU1, GRID2, GUCY2D, CAMKK2, SLC24A2, PTPN6, KITLG, EDNRA, MBD1, GNG5, APLN, SMARCD3, TSNARE1, GABRQ, SALL1, POU4F1, PTPN13, SORCS3, MTOR, TLR2, SLC2A8, MKS1, COL13A1, TET1, RTN4, PPP1R9A, PRKCG, MCTP1, NCMAP, GJB2, SLC6A5, IMPDH1, TCF3, MAOB, CHRM4, SHROOM3, RANBP6, VAMP2, NTN3, PCLO, SYNGAP1, SYNE1, CAMK1D, MEF2C, CELSR3, ERBB3, ZEB1, UQCRC1, CASP3, GRM4, CNTN2, SUZ12, SPAG17, BLOC1S4, P2RX3, NTRK3, EIF2B5, XRCC5, ADAM17, SLC30A1, TGFB1, HECTD1, TLCD3B, PIK3C2B, ZNF365, LLGL1, MCHR1, ITPR2, NEURL1, AP1M1, SH3GL2, PAX6, CXCR2, TGFB3, MLC1, PPP1R1B, HSD17B2, MAPKAPK2, CREB1, GRIN3A, PANX1, HEXB, COMT, GM2A, NRP1, MYCN, TAMALIN, DIXDC1, FURIN, BET1, GRN, NLGN3, LYST, EIF2B2, CLEC1B, CNR1, CLCN6, SCARF1, CSPG4, ITCH, PMM2, MAN2B1, SLC2A9, ACSBG1, SET, ROBO1, FH, KCNG2, DCDC2, CNTNAP2, LMX1A, ENAH, RGS10, LDLR, USP14, MADD, SEC24D, NEDD4L, MET, HTR3B, IL10, KCNJ11, INA, PKD2L1, SNTB2, RNF103, KCNJ2, SELP, GLB1, KCNQ3, CARTPT, GNAS, NTRK2, ITPRID2, LIN7A, VASP, MC4R, EIF4H, TGFBR2, DLG1, AGO1, RAP1B, CC2D1A, TWIST1, TNKS2, TERT, SLC26A8, SHANK2, KAT6B, SIRPA, GTF2I, SPOCK2, PHC1, NFIX, CRH, SPRED1, CDK5R1, UNC13C, CADPS, BAIAP3, FOXD4L1, COL11A1, KCNQ2
Column: NIHMS1537448-supplement-SI_dataset_2.xlsx-SI_Dataset_S2_MAGMA-neural-gene-Unnamed_63
Caption: of 698 manually curated gene sets with a neural theme (subdivided into eight categories) (**Supplementary Dataset 2**)

Genes (201): MCPH1, FOXD4L3, IFT122, KCNQ4, CASP7, LEPR, WNT1, PHACTR4, TGFB2, NTRK3, CPLX3, NDEL1, SEC16A, CST3, VTI1A, GIT1, GNGT1, PPP1R9B, TBC1D24, SYNGAP1, SMO, FDPS, GMFB, WNK1, TLR3, PHB2, GPR143, LMX1A, SYNJ1, CRMP1, TGFB1, EIF2B5, CACNA2D2, F2R, FGFR2, CPLX1, ILK, CRHR1, SEC31B, NPS, RYR3, ULK4, GRM1, MTTP, DMPK, RIMS2, MAP3K11, FEZF1, TRIM9, SEC24B, DICER1, KCNQ1, STAT3, GNG7, PREX1, VAMP2, ZP3, UACA, OSER1, SGSH, BEST3, YWHAE, HAND2, TANC1, PSAP, EFNA3, PORCN, CACNA1I, RAB14, RAPGEF3, GAB1, CCAR1, DNM1, SHH, ITSN1, KCNJ12, HCRT, CHRM5, CYCS, ROBO1, FGF22, UNC79, PLXNB2, TMEM231, SKI, CTNNA3, SPRED1, NRG1, GRIA1, GAK, CLCN7, ARID5B, FABP2, ITPR1, DLX2, NTSR2, RPS6KA5, GABRR1, CXCL12, PCDH9, CDC42BPA, EFNB1, MECP2, PROX1, PLA2G4B, LEFTY2, LRP2, FAN1, P2RX2, MANBA, P2RX7, NCKAP1, PRKN, CHRNA7, ANKS1B, SLC11A1, SSBP3, ITPR3, RASA1, KCNV1, KCNS1, MDK, ZIC2, NIPBL, G6PD, DOC2A, AP2B1, SLC24A2, NFIA, PURA, PDSS2, LMX1B, PPP1R9A, RAB11A, MXI1, TPST1, SREBF1, MATK, GTPBP8, GRM5, EGFR, RNF146, PTPN9, NR2F1, WASF1, ITIH1, YWHAB, KIF16B, GNAZ, NTN4, JUN, GRIK2, GLI3, FOXB1, GPC3, NGF, COL11A2, KCNJ3, HCN1, ROBO2, MTMR2, CREB1, SLC40A1, NAPA, HTR3C, CNTFR, REST, HIP1R, GRIK1, LDB1, EDNRB, RB1CC1, CELSR1, KCNIP2, GHRL, FARP1, LIN7A, ST8SIA2, KISS1R, HSF1, SHANK3, CHRNA10, HPCA, GRID2IP, SYP, TTC4, NR2E1, FAM20C, NAGLU, PAFAH1B1, HTRA2, SLC6A5, CAMTA1, KCNQ3, DLG1, CDK16, BLOC1S2, SLC24A1, IFT172, AGO1, CAV1
Column: NIHMS1537448-supplement-SI_dataset_2.xlsx-SI_Dataset_S2_MAGMA-neural-gene-Unnamed_64
Caption: of 698 manually curated gene sets with a neural theme (subdivided into eight categories) (**Supplementary Dataset 2**)

Genes (196): TLR5, KCNJ13, CARTPT, KCNH5, SHH, PPP1R1B, KCNMB3, NFKB1, SIX1, CDK5R1, GRIA4, DGKE, KCNJ4, CNTNAP2, ADGRG2, CDC42EP2, LMNA, GNG8, GBF1, CCDC40, KCNS1, MAP1B, LDLRAP1, ATP1A3, FBXO45, MEF2C, CEND1, FOXC1, SOX2, NRXN3, KCNQ5, UQCRQ, BATF3, HTR3D, GAS1, DLX5, KCNA10, LMX1B, EGR1, DDX50, ZNF24, ITPR3, NR2E1, GAD1, SLC30A6, IDUA, FABP3, PKP2, KCNS2, SHANK3, HERC1, FGF17, PHC1, HMX2, CITED1, CYP26C1, GRIK2, WNK2, FAM107A, PREB, CREBBP, MMP9, GRHL2, MYC, EGR2, GLG1, NMUR2, ROBO2, ARC, NMB, TUSC3, SMARCA4, RORA, PKD2L2, CATSPERD, SLC2A1, IKBIP, HNF1A, TPGS1, KRAS, BAIAP3, GABRR2, VAMP1, HLA-DRB5, CRHR2, CREB1, LRP6, GRIN1, SREBF2, SEMA3F, UCN3, PTPRS, IRS4, WNT5A, HSF2, FOXP2, KCNAB2, SLC25A16, PLA2G4E, SLC17A7, SYT7, CSNK2A1, RPS6KA1, FEZF2, AP1M2, PRLHR, VAV3, ROCK1, NRP1, PHF8, RB1, AP3D1, ULK4, CTNNA2, RUNX3, GRM6, GNGT2, PCNX1, NTNG1, GJD2, EPB41L3, NEK1, CHRNA1, ZBED3, TENM4, DLG3, OPA1, ITIH3, TGFB1, GRM5, COL19A1, MARK4, TENM2, GDF6, GNGT1, NFIB, CHRNB2, DISC1, TNR, CLCNKA, NACA, LACRT, ADGRA2, RAB17, THBS1, EGFR, SYT1, SLC8A3, TCTN1, QKI, CHRFAM7A, GNAS, ANKS1B, TSKU, DUSP5, PTGER1, FKTN, BLOC1S3, GPHN, SALL4, MTMR2, CUL5, DYNC1LI1, NACC1, HTR2A, CUX2, TSC1, AKT3, CASR, CRMP1, ARPC4, UNC79, PAX2, PIK3C2A, SLC38A2, KCNAB3, YTHDC2, F3, CXCR4, SCN1B, USP14, PAX6, ATP5PO, CCT8L2, MKKS, KDR, KCNK9, ECEL1, FGR, CHRM3, MAOA, KHDRBS1, CECR2, CACNA2D2, PITX3, MED13L
Column: NIHMS1537448-supplement-SI_dataset_2.xlsx-SI_Dataset_S2_MAGMA-neural-gene-Unnamed_65
Caption: of 698 manually curated gene sets with a neural theme (subdivided into eight categories) (**Supplementary Dataset 2**)

Genes (195): SCN1A, SNCB, KCNK9, NKD1, CAPRIN1, VWC2L, ARHGEF6, GOLGA8T, GORASP1, CACNG2, LRP5, SIX6, TSC2, SIX3, NDST1, TENM1, NPY, CPE, LRRK2, NRXN1, TBX1, ADAM22, GLIS2, SPAST, PTGS1, GPR37, AP3B1, LIG4, PLLP, SETD2, DCLK1, SYNGAP1, SORCS2, HLA-E, ZNF594, KCNS2, KCNJ5, SMARCA1, EIF4H, KCNB2, CACNG5, GJA1, MRPS16, YWHAG, HSPA5, SLC17A6, SYT4, ARHGEF1, VAMP2, PCNT, DNM1, SALL1, PRKCSH, TRAPPC4, JAK2, QKI, MSH2, FABP4, GRM2, NFIB, FOXD4L4, MAVS, G3BP1, FUZ, TGIF1, GBX2, RAX, TIMP1, ALS2, NMU, SCT, GNGT1, EN2, PREB, GAL3ST1, NFKBIA, MPP1, NELL2, IGHMBP2, KCNJ2, GRIA1, CKB, PHPT1, NRXN3, GABRR3, CASK, FZD3, EFNB1, DAB2IP, FKBP6, CDK5R2, KCNH2, CLCNKB, CBLN1, NFIX, HTR3E, EGR2, SYVN1, PLP1, FBLN1, GATA3, TMEM67, TCTN2, GNPAT, PLA2G4F, CNTNAP2, CSNK2A2, APH1A, CSPG5, THBS4, GLI2, CPLX3, SLC6A3, MAP1B, PRKCG, CTNNB1, HSPA4, DLG1, ERBB2, ITIH4, HK1, ALDH1A1, DLG4, TMEM201, SORBS2, SERPINB1, FBXW7, ADRA2A, CCR10, KCNJ14, SLC32A1, FGF2, FPR1, KCNS3, LYNX1, KCNIP2, LAMA5, CBFA2T3, CDC14B, SLC25A4, LIN7C, PCLO, WNK3, CDCA7L, NTNG2, TCF7L2, ZIC2, PLA2G4A, CSH1, SCG3, MCHR1, SMARCC1, MCU, TPH2, HTR2B, NCAN, FOXI1, HOXA2, SOX10, PSD3, KIT, CHRNA3, MAP2, MNS1, RFX4, KIDINS220, TGFB3, DRD2, CPNE6, USP14, VANGL2, SYNGR1, TRAF6, GRIK3, KCNT1, SEC23A, RPS6KA2, GRM7, KIF5C, CCKAR, CRK, CYTH3, STX1B, SLC26A4, ATXN1, YBX1, CTNND1, GRID2, PITX1, GOPC, NCAPD2, CEND1, WASL, TENM2, LHX6
Column: NIHMS1537448-supplement-SI_dataset_2.xlsx-SI_Dataset_S2_MAGMA-neural-gene-Unnamed_66
Caption: of 698 manually curated gene sets with a neural theme (subdivided into eight categories) (**Supplementary Dataset 2**)

Genes (189): KCNJ1, SLC17A7, ERBB3, HLA-F, BEST4, KISS1, KAT2A, DIXDC1, TGM1, HIVEP3, NPFFR1, DNAJC5, SMPD1, GSK3B, TUB, OTX2, NRP1, ERCC2, APC2, KCNK6, EVC, ADAM22, ADSL, GIGYF2, CRH, KCNQ3, SHROOM3, LUZP1, ATP8B1, NMUR1, ATXN2, MECP2, SLCO2B1, FMN1, PTGS2, HRH3, KCNG4, GRM8, EGFR, NOTCH3, KCNJ6, SCUBE1, CLCN2, SCN1B, NOS1, YWHAH, RORA, KCNJ13, WNK4, ZEB1, NTN1, UNC13B, RASSF9, CTTN, KCNK9, PPM1D, CCKBR, PEX13, CDK5R1, DAB1, MACROH2A2, SPG7, KCNJ4, CSH2, GATA4, PPT1, OPRM1, TRRAP, KCNJ15, PPP2CB, DSCAML1, NGFR, KDM2B, MYL7, SRGAP2, SCP2, ALS2, CTNNA2, SCN8A, GRID2, GNAI1, FAT1, GNGT2, BHLHA15, KIF27, SYT5, CHRNA9, HTR2C, ARHGEF10, GRM3, LEF1, IGSF9, SOX11, NRXN1, NR2C2, SLC17A5, GLI3, MAG, IREB2, TAMALIN, FGF7, SEC24A, DNM2, KIF13A, CHD7, TIPE2, GRIA2, MYO5A, CFAP70, DYNC1LI1, DYNC1H1, HOXB1, NBL1, FOXD4L6, GRIN3A, KSR1, MAPT, FFAR1, LHX1, PAK1, RANGRF, HTR4, GPHRA, RFT1, LCLAT1, CLIP2, GPX1, CEP120, IFT52, KCNQ5, RPS6KA3, GPAM, CUZD1, GPR26, LAMA2, ARX, NFKBIB, CHRNB1, INPP4A, TUBB4B, TMSB4X, CALY, HAP1, FMR1, MT3, GAL3ST1, NPC1, PLG, CCDC146, TULP3, THRA, CHD9, KCNS3, SLC12A2, SNCA, HSD17B7, DNAJC6, SLC4A7, ASPNAT, LTBP1, UFL1, CCKAR, AP3S2, PER2, DLG5, CSNK2B, POMK, CACNA1I, GRIK4, CRKL, FRK, CCL2, NRXN2, SYT17, DLG3, TAAR1, CAPRIN2, ADGRL1, GJA10, SMARCA1, GRN, PLA2G4D, NRN1, PMP22, CLIC2, ARHGEF2, DVL1, B4GALT2, CACNG4
Column: NIHMS1537448-supplement-SI_dataset_2.xlsx-SI_Dataset_S2_MAGMA-neural-gene-Unnamed_67
Caption: of 698 manually curated gene sets with a neural theme (subdivided into eight categories) (**Supplementary Dataset 2**)

Genes (190): FZD3, CEND1, WWP1, NRDC, WNT1, DRGX, GABRB3, MAN2B1, NRXN2, ESR1, CHRNB2, CTSF, GPHN, LAMB2, PDE4B, SLC18A2, BHLHE22, VPS39, PLD3, CCND2, UCN, EPB41L1, VAMP3, TM9SF3, PLA2G4A, SET, HYOU1, IREB2, FIG4, BTBD9, SMARCC1, FUCA1, ARHGEF10, AMIGO1, OTOF, SPTB, SLC17A8, HDAC2, GRK6, ZBTB46, RAB11B, LTBP3, ARX, LRP6, PAK2, HTR5A, ALKBH1, DGKB, GNAI2, FKBP14, KLHL1, CRHBP, SCN1B, TMED2, GRM8, HSP90B1, LRTOMT, DERL2, PFDN1, NOVA2, CLCN3, HDAC8, KCNJ2, ZIC5, ZIC1, PRKCB, NOG, MYBBP1A, TNFSF4, KCNJ8, DRD2, ARHGEF1, RPN1, SLC12A6, NKAIN4, NCS1, TXNDC5, MT2A, ATXN2, DACT1, AIFM2, GTF2I, MECOM, DOCK9, NOL6, KCNE2, CUZD1, SEMA4C, KCNT1, MET, SHANK2, RPS6KA6, SCN2A, TECTB, SLC39A4, NDRG2, SEC24B, HAPLN1, RPS24, REN, LETM2, MYL7, SUFU, TYRP1, HOXC10, PKDREJ, SYT1, POU3F1, STAR, SRCIN1, PACSIN3, TCF12, MECP2, SOD1, NOTCH1, HAX1, CACNA1H, CHGA, GRIA3, NFKBIE, CACNG8, GRIA2, CTNND2, KCNJ12, GJA1, LPAR1, SHANK3, FXYD1, TRAPPC9, NLGN3, ATP2C2, SYNDIG1, MEF2C, AFG3L2, MBD2, NTF4, CHD7, FMO5, TULP3, CTSG, IL2, TLR2, NPC1, RAB3A, DLG4, DCC, AP3M1, TRPV2, WNT3A, HIRA, CCR1, KCNU1, FGF8, GPRC6A, KALRN, SFN, QRFPR, PHEX, SPTAN1, OVOL2, GRIN3B, CFAP58, GRIK5, HOMER1, POLB, ERBB4, PAX2, ISL1, GRIN1, EN1, FEZF2, TBC1D32, RAB11A, KCNJ16, MUSK, PKD2, FOXD4L5, ZBTB18, TMED7, EGR2, WNT4, HLA-G, GJA3, TAMALIN, SLC5A7, AKAP6, KNG1, MBD1, GBX2, GRIN2C
Column: NIHMS1537448-supplement-SI_dataset_2.xlsx-SI_Dataset_S2_MAGMA-neural-gene-Unnamed_68
Caption: of 698 manually curated gene sets with a neural theme (subdivided into eight categories) (**Supplementary Dataset 2**)

Paper: PMC6778520 (part 6 of 22)
